Paper: PMC10688171
Gene lists read by software from the paper's tables and supplementary files (Rummagene). Names were converted to human gene symbols, whatever the organism studied; row order is not kept.

Column: ao3c06293_si_002.xlsx-Table_S1-Unnamed_2
Caption: ao3c06293_si_002.xlsx
Genes (603): A2M, ABCB6, ACAA2, ACSL1, ACTN1, ADCY6, ADH5, ADSS2, AGL, AHCY, AHNAK, AHSG, AHSP, AK1, AK3, AKR1B1, ALAD, ALDH1A1, ALDOC, ALOX12, ALOX5, AMPD2, AMPD3, ANK1, ANP32A, ANP32B, ANP32E, ANPEP, ANXA1, ANXA11, ANXA3, ANXA4, ANXA5, ANXA6, AP1M1, APBB1IP, APEH, APMAP, APOA2, APOBR, APOC1, APOD, APOH, APP, APPL1, ARG1, ARHGAP18, ARHGAP25, ARHGAP4, ARHGAP45, ARHGAP6, ARHGDIB, ARL6IP1, ARRB1, ARRB2, ATP10A, ATP2A2, ATP2A3, ATP5F1A, ATP5IF1, ATP5PB, ATP6V0D1, ATP6V1B1, ATP6V1E1, AZGP1, AZU1, BABAM2, BASP1, BIN2, BLMH, BLVRB, BPGM, BPI, BST1, BTK, C1QA, C1QB, C1R, C3, CA1, CA2, CA3, CAB39, CALD1, CALU, CAMK1, CAMP, CAPG, CAPNS1, CASP3, CAT, CAVIN2, CBL, CCAR1, CCDC146, CCL5, CCN2, CCT5, CD109, CD177, CD36, CD59, CD9, CDA, CDC42BPB, CEACAM8, CES1, CFP, CHP1, CLC, CLEC1B, CLIC4, CLTC, CLU, CMIP, CNBP, CNPY3, CNST, COPB2, CORO1A, CORO7, COX4I1, COX7C, CPNE1, CPNE3, CPPED1, CPSF6, CPT1A, CR1, CRACD, CRISP3, CSRP1, CSTA, CSTB, CTSB, CTSC, CTSG, CTSS, CTSZ, CTTN, CYB5R3, CYBA, CYBB, CYFIP1, CYP4F2, CYRIB, DAAM1, DAPP1, DBN1, DCTD, DDI2, DDTL, DEF6, DEFA1, DEFA3, DEK, DNAJC13, DNAJC9, DNM2, DNM3, DOCK10, DOK1, DPP3, DSTN, DTX3L, DYSF, ECH1, EDF1, EEF1D, EFHD2, EGLN2, EHD3, EIF2AK2, EIF3L, EIF4B, EIF5AL1, ELANE, EMILIN1, EML2, ENDOD1, ENO1, EPB41, EPB42, EPHX1, EPX, ERP29, ESYT2, ETHE1, F11R, F13A1, F5, FABP5, FCGR3B, FCN1, FEN1, FERMT3, FGA, FGB, FGG, FGR, FHL1, FHOD1, FKBP1A, FKBP3, FKBP5, FLNA, FLOT1, FLOT2, FMNL1, FN1, FN3K, FOXL2, FRMD3, FSCN1, FTH1, FTL, FYB1, G6PD, GALK1, GAPDH, GART, GATM, GCA, GCLC, GCLM, GDI1, GDI2, GET3, GIMAP4, GLIPR2, GLRX, GLUD2, GMFG, GNAI2, GNAQ, GNAZ, GNG11, GNS, GP1BA, GP5, GP6, GPD2, GPI, GPX1, GRAP2, GRK2, GSTM3, GTPBP2, GUCY1B1, GYG1, GYS1, H1-0, H1-5, H2AC21, H2AC4, H2AJ, H2BC17, H2BC9, H4C1, HAGH, HBA1, HBB, HBD, HBG1, HBZ, HCK, HDGF, HES1, HK3, HLA-A, HMGB2, HMGCL, HMGN3, HNRNPR, HPRT1, HPX, HRG, HSD17B11, HSPA1A, HSPB1, HSPD1, ICAM2, IDE, IDH1, IDH2, IFI16, IFI35, IFIT1, ILK, INF2, INTU, IQGAP1, IQGAP2, ITGA2, ITGA2B, ITGA5, ITGA6, ITGAM, ITGB1, ITGB2, ITGB3, ITGB6, JAM3, KALRN, KIF2A, KLC1, KPNA4, L3HYPDH, LAMP2, LAP3, LASP1, LCN2, LCP1, LDHA, LGALS3, LGALS3BP, LGALSL, LIMS1, LIPA, LMNA, LMNB1, LPP, LRBA, LRPPRC, LRRFIP2, LTA4H, LTBP1, LTF, LXN, LY6G6F, LYZ, MACROH2A1, MAP2K3, MAPK1, MAPRE2, MARCKS, MBNL2, MCEMP1, MMP8, MMP9, MMRN1, MNDA, MPO, MTHFD1, MX1, MYH14, MYH9, MYL3, MYL6, MYLK, MYO1F, NAGK, NALCN, NAMPT, NAP1L1, NAP1L4, NAPRT, NCF2, NCF4, NCK2, NCKAP1, NDUFC2, NDUFS8, NIBAN1, NID1, NMI, NNT, NPC2, OLFM4, OTUB1, P4HB, PADI2, PADI4, PARVB, PARVG, PCNA, PCNP, PCSK6, PCYOX1L, PDE5A, PDHB, PDLIM1, PDLIM5, PDLIM7, PECAM1, PF4, PF4V1, PFAS, PFKP, PGAM2, PGAM5, PGD, PGK1, PGLYRP1, PGM1, PIP4K2A, PIP4K2B, PITHD1, PKM, PLBD1, PLEK, PLG, PLIN3, PML, PNKD, PNP, PPBP, PPIF, PPM1A, PPP1CB, PPP1R14A, PPP1R7, PRAM1, PRDX2, PRDX4, PRDX5, PRKACB, PRKAR2A, PRKCA, PRKCB, PRPF19, PRTN3, PRUNE1, PSAP, PSMA1, PSMA3, PSMA7, PSMB3, PSMB4, PSMC3, PSMC5, PSMC6, PSMD9, PSME2, PTBP1, PTGES3, PTGS1, PTP4A2, PTPN12, PTPN18, PTPN7, PTPRC, PTX3, PURA, PURB, PYCARD, PYGB, PYGL, RAB27A, RAB31, RAB35, RAB37, RAB5C, RAB6B, RAB7A, RAB9A, RAC2, RAD23A, RALY, RAP1B, RASA3, RASAL3, RASGRP2, RBMXL1, RCC2, RENBP, RETN, RGCC, RGS10, RHOA, RHOG, RNASE3, RNASET2, RNF213, RNH1, RNPEP, ROCK2, RP2, RPIA, RPL17, RPL3, RPL7, RSU1, RTN1, RUFY1, S100A11, S100A12, S100A6, S100A8, S100A9, S100P, SACM1L, SAR1A, SART1, SDHA, SDHB, SEC22B, SELENBP1, SELP, SEPTIN11, SEPTIN7, SERPINA3, SERPINB1, SERPINB10, SERPINE1, SERPING1, SERPINH1, SLC25A5, SLC2A1, SLC2A14, SLC35A5, SLC4A1, SMCHD1, SNRPD2, SNRPD3, SNTB1, SNX27, SOD2, SPARC, SPCS3, SPTA1, SPTAN1, SPTB, SQOR, SQSTM1, SRC, SRGN, SRI, SRPRA, STAG2, STAT1, STIM1, STK24, STMN1, STOM, STX11, STX4, STXBP2, SUCLG1, SYNE1, SYTL4, TAGLN2, TALDO1, TAOK1, TBC1D4, TBCA, TBCB, TBXAS1, TES, TF, TGFB1, TGFB1I1, TGM2, THBS1, TIPRL, TJP2, TKFC, TKT, TLN1, TMSB4X, TNIK, TOLLIP, TOM1L2, TOP2B, TPM1, TPM3, TPM4, TRAFD1, TREML1, TTLL12, TUBA4A, TUBA8, TUBB1, TUBB4A, TUFM, TXN, TYMP, UBA1, UBAC1, UBASH3B, UBB, UBE2D3, UBE2J1, UGP2, UNC45A, USP4, USP47, UTRN, VAT1, VCL, VDAC1, VDAC2, VDAC3, VIM, VWF, WARS1, WDR44, YWHAG, YWHAQ, YWHAZ, ZNF185, ZNF648, ZYX

Column: ao3c06293_si_002.xlsx-Table_S2-Unnamed_2
Caption: ao3c06293_si_002.xlsx
Genes (267): A2M, ACTG1, ACTN1, ACTN4, ACTR2, ACTR3, AKR1B1, ALDOA, ANXA1, ANXA2, ANXA3, ANXA4, ANXA5, ANXA6, AP2A1, AP3D1, APOA1, APOA2, ARHGDIA, ARHGDIB, ARL8B, ARPC1B, ARPC2, ARPC3, ARPC4, ARPC5, ATP2A3, ATP6V1B2, BCAP31, BIN2, BLVRA, BPI, BZW1, C3, CA1, CA2, CALM1, CALR, CAMP, CAND1, CANX, CAP1, CAPNS1, CAPZA1, CAPZA2, CAPZB, CAT, CCT2, CCT4, CCT5, CCT7, CCT8, CD151, CD36, CD47, CD9, CDA, CDC42, CFL1, CLC, CLTC, CMTM6, CORO1A, CORO1C, COTL1, COX5B, CS, CYBB, DBNL, DCTN1, DCTN2, DIAPH1, DNM1L, EEF1G, EEF2, EFHD2, EHD1, EHD3, EIF4A1, ENO1, EZR, F13A1, FERMT3, FGA, FGB, FGG, FH, FHL1, FKBP1A, FLNA, FLOT1, FTL, FYB1, G6PD, GAPDH, GDI2, GLO1, GMFG, GPD2, GPI, GRB2, GSR, GSTO1, H1-5, H2AC14, H4C1, HARS1, HBA1, HBB, HBD, HK1, HLA-A, HMGB2, HNRNPA1, HNRNPA2B1, HNRNPD, HNRNPF, HNRNPU, HP, HSP90AA1, HSP90AB1, HSP90B1, HSPA1B, HSPA5, HSPA8, HSPA9, HSPD1, IDH1, IDH2, ILK, IMMT, IQGAP1, ITGA2B, ITGB3, KIF26B, KIF5B, KTN1, LCN2, LCP1, LDHB, LIMS1, LMNA, LMNB2, LTA4H, LTF, MAPRE2, MDH1, MMP8, MMRN1, MPO, MPST, MSN, MTHFD1, MTPN, MYH14, MYH9, MYL6, NCF2, NME2, OLFM4, P4HB, PARVB, PCBP1, PDIA3, PDIA4, PDIA6, PDLIM1, PECAM1, PFN1, PGD, PGK1, PIP4K2A, PKM, PLBD1, PLEC, PLEK, PNP, PPBP, PPIA, PPIB, PPIF, PPP3R1, PRDX2, PRDX5, PRDX6, PRKCB, PRKCSH, PSMA1, PSMA3, PSMA7, PSME2, PSTPIP2, PTPRC, PYGL, RAB14, RAB1B, RAC1, RAD23B, RAN, RAP1B, RASA3, RGS19, RHOA, RNH1, ROCK2, RPL13, RSU1, RTN4, S100A11, S100A12, S100A4, S100A8, S100A9, S100P, SAR1A, SCP2, SEPTIN6, SEPTIN7, SERPINA1, SERPINB1, SLC25A6, SLC2A1, SLC2A3, SNCA, SOD1, SPCS2, SPTA1, SPTAN1, SPTB, SRC, STIM1, STIP1, STOM, TAGLN2, TALDO1, TBCA, TBXAS1, TF, THBS1, TKT, TLN1, TPI1, TPM1, TPM3, TPM4, TRIM58, TUBA1C, TUBA4A, TUBB, UBA1, UBASH3B, UFC1, USP14, UTRN, VCL, VDAC3, VIM, WDR1, XPO1, XRCC5, YARS1, YWHAB, YWHAE, YWHAG, YWHAH, YWHAQ, YWHAZ

Column: ao3c06293_si_002.xlsx-Table_S5-Table_S5_Upregulated_DMPs_in_PPI_network
Caption: ao3c06293_si_002.xlsx
Genes (71): ACTG1, ACTN1, ACTN4, ALDOA, AP2A1, ARPC1B, ARPC2, ARPC3, ARPC5, BCAP31, C3, CALR, CANX, CAT, CD36, CDC42, CFL1, CLTC, CORO1A, CS, DIAPH1, EHD1, EHD3, ENO1, EZR, FGA, FGB, FGG, FLNA, GAPDH, GRB2, H4C1, HK1, HLA-A, HSP90AA1, HSP90AB1, HSP90B1, HSPA1B, HSPA5, HSPA8, IDH2, ILK, IQGAP1, ITGA2B, ITGB3, LDHB, MDH1, MSN, PARVB, PDIA4, PECAM1, PGD, PGK1, PRKCB, PRKCSH, PTPRC, RAC1, RAP1B, ROCK2, SAR1A, STIM1, TALDO1, TBXAS1, THBS1, TKT, TPI1, TUBA4A, VCL, YWHAB, YWHAE, YWHAZ

Column: ao3c06293_si_002.xlsx-Table_S6-Table_S5_Downregulated_DMPs_in_PPI_network
Caption: ao3c06293_si_002.xlsx
Genes (58): A2M, ACTG1, ACTN1, ACTN4, ALDOA, ARPC4, ATP6V1B2, BCAP31, C3, CANX, CAT, CLTC, EEF1G, ENO1, EZR, F13A1, FGA, FGG, FH, FLNA, G6PD, GAPDH, GPI, GSR, GSTO1, H4C1, HSP90AB1, HSPA1B, HSPA8, IDH1, IDH2, ITGA2B, MDH1, MPO, MSN, MYH9, NCF2, NME2, PDIA3, PDIA6, PFN1, PGD, PGK1, PKM, PSME2, RAB1B, RAD23B, RHOA, SERPINA1, SRC, TALDO1, TKT, TLN1, TPI1, TUBA1C, TUBB, VCL, VDAC3

Column: ao3c06293_si_002.xlsx-Table_S7-Unnamed_2
Caption: ao3c06293_si_002.xlsx
Genes (29): ACTN1, ARHGAP4, ARHGAP6, BTK, CTTN, CYBA, CYBB, F11R, GNAI2, ITGA2, ITGAM, ITGB1, ITGB2, JAM3, MAPK1, MMP8, MMP9, MYL6, NCF2, NCF4, PECAM1, PRKCA, PRKCB, RAC2, RAP1B, RHOA, ROCK2, SRC, VCL

Column: ao3c06293_si_002.xlsx-Table_S8-Unnamed_2
Caption: ao3c06293_si_002.xlsx
Genes (16): ACTG1, ACTN1, ACTN4, CDC42, CYBB, EZR, MMP8, MSN, MYL6, PECAM1, PRKCB, RAC1, RAP1B, ROCK2, SRC, VCL
